Paper: PMC12607019
Source: Rummagene, which extracts columns of genes from supplementary tables. Genes are given as human symbols even where the study used another organism, and not in the table's order.

Column: 40001_2025_3342_MOESM1_ESM.docx-0-Table_S1_Top_50_makers_of_8_cluster
Genes (348): A2M, ABCC9, ABHD2, ACP5, ACTA2, ACTN1, ADAM28, ADAMTS4, ADAMTS9, ADCY4, ADGRF5, ADGRL4, ADIRF, AEBP1, AIF1, AK1, AKAP12, AKR1C2, ALOX5AP, ANGPT2, AOC3, AREG, ARHGDIB, ARHGEF15, ARL2, ASPN, ATAD2, BCAM, BCL2A1, BCL6B, BGN, BIRC3, BTC, C10orf105, C19orf33, C1QA, C1QB, C1QC, C1QTNF2, C1R, C1S, CADM1, CALCRL, CAPS, CCDC102B, CCL3L3, CCL4, CCN5, CCR7, CD14, CD163, CD1C, CD200, CD34, CD37, CD48, CD53, CD55, CD68, CD74, CD83, CD86, CD93, CDH5, CDH6, CDKN2D, CDKN3, CDO1, CENPF, CENPN, CFD, CFH, CFP, CHN1, CILP, CKAP2, CLEC10A, CLEC14A, CLEC4E, CLU, CNN1, CNN3, COL14A1, COL18A1, COL1A1, COL1A2, COL3A1, COL5A1, COL5A2, COL6A1, COL6A2, COL6A3, COMP, COX4I2, COXFA4L3, CP, CRABP2, CRTAC1, CSF2RA, CTSB, CTSC, CTSS, CTSZ, CXCL12, CXCR4, CYBA, CYBB, CYFIP2, CYTIP, CYYR1, DCN, DEFB1, DIO2, DIPK2B, DKK3, DLL4, DLX4, DNAJC9, DNASE1L3, DPT, ECM2, ECRG4, ECSCR, EDNRB, EFEMP1, EFHD1, EGFL7, EMB, EMCN, ENPEP, EPHX1, ERRFI1, ESAM, F13A1, F2R, F2RL3, FABP4, FAM162B, FAM180B, FBLN1, FBLN2, FBN1, FCER1A, FCER1G, FCGR2A, FCGR2B, FCGR3A, FGF7, FGFBP2, FHL1, FHL5, FLT1, FMOD, FN1, FOLR2, FSTL1, FTH1, FTL, GABRA4, GABRD, GFPT2, GIMAP7, GJA4, GJC1, GMFG, GPR132, GPR183, GSN, GUCY1A1, GUCY1B1, HAPLN3, HAS1, HBEGF, HCST, HHIP, HIGD1B, HLA-DMA, HLA-DMB, HLA-DPA1, HLA-DPB1, HLA-DQA1, HLA-DQA2, HLA-DQB1, HLA-DRA, HLA-DRB1, HLA-DRB5, HPGDS, HTRA1, IGF1, IGFBP4, IGFBP6, IL10, IL1A, IL1R2, INHBA, IRAG1, ITGA2, ITGA7, ITGB4, ITGB8, ITM2A, ITPR3, JAG2, JAML, KANK3, KDR, KIF20B, LAPTM5, LCP1, LGALS2, LGI4, LGMN, LHFPL6, LMOD1, LST1, LTBP1, LUM, LYVE1, LYZ, MAD2L1, MAP2, MARCO, MATN2, MCAM, MFAP5, MFGE8, MGP, MGST1, MMP2, MMRN1, MMRN2, MS4A6A, MS4A7, MSR1, MT1F, MT1X, MT2A, MTUS2, MXRA5, MXRA8, MYCT1, MYH11, MYL9, MYLK, NCF1, NCKAP5, NECTIN4, NLRP3, NOTCH3, NPNT, NUSAP1, OGN, OLFML3, OLR1, PARM1, PCDH17, PCOLCE, PCSK6, PDGFRL, PDLIM3, PHACTR1, PHF19, PKM, PLAC9, PLEK, PLEKHA1, PLN, PLPP1, PLVAP, PODN, POLR1F, PPP1R12B, PPP1R14A, PRELP, PRG4, PROCR, PTPRB, PTPRC, RACGAP1, RASIP1, RCAN2, RGS1, RGS3, RGS5, RNASE1, RNF152, S100A9, SAMSN1, SCG2, SEMA3A, SEMA5A, SERPINE2, SERPINF1, SERPING1, SFRP2, SFRP4, SHANK3, SLC2A12, SLC39A14, SLCO2A1, SLPI, SMIM14, SMOC2, SORBS2, SOX17, SOX5, SOX7, SPARC, SPARCL1, SPON2, SRGN, SRPX, SSTR2, STAB1, STC1, STK17B, STMN1, SYNPO2, TAGLN, TEK, TGFBI, THBS4, THY1, TIE1, TIMP3, TINAGL1, TM4SF1, TM4SF18, TMEM196, TMPO, TNC, TNF, TNFAIP3, TNFAIP6, TNFRSF12A, TNFRSF1B, TOP2A, TRAF1, TSPAN2, TYROBP, UAP1, UGP2, VAMP8, VCAN, VIM, VSIG4, VWF, ZNF385B

Column: 40001_2025_3342_MOESM1_ESM.docx-1-Table_S2_The_primer_used_for_5_M0R-DEGs_and_GAPDH_in_rats
Genes (6): GAPDH, MMP9, SPARC, SPRY1, TIMP1, TMEM45A

Column: 40001_2025_3342_MOESM1_ESM.docx-2-Table_S3_The_primer_used_for_5_M0R-DEGs_and_GAPDH_in_human_samples
Genes (5): MMP9, SPARC, SPRY1, TIMP1, TMEM45A
